Gene lists read by software from the paper's tables and supplementary files (Rummagene). Names were converted to human gene symbols, whatever the organism studied; row order is not kept.

Genes (16): AKT1 BAX BCL2 CCND1 CD44 GAPDH MMP7 MYC NANOG PCNA PPP1R12C PTEN SOX2 TCF4 TRIM37 TWIST1
Column: Table_3.docx-0-Name
Caption: membranes (Millipore, Temecula, CA, USA). The blots were probed using the antibodies listed in **Supplementary Table 3**  Click here for additional data file

Paper: PMC7651862
